Source: Rummagene, which extracts columns of genes from supplementary tables. Genes are given as human symbols even where the study used another organism, and not in the table's order.

Genes (2348): PI3, MKI67, TPR, PSPN, CPM, SUSD4, ISLR2, CHCHD6, AXIN1, ARG1, NCR3LG1, PKN3, CLSTN3, TMEM25, SPINK2, GUSB, LRRC59, INSL5, RBPMS2, ABHD14B, TIGAR, NPDC1, PHOSPHO1, MYL3, PCNA, CSF1R, CDH15, HRC, IGFBPL1, ADCYAP1R1, GGT1, PLCB2, CCL13, PPP1R14A, SNU13, VEGFA, CEP112, EFNA4, BMP10, GALNT2, QDPR, SIGLEC6, IGHMBP2, CXCL16, KLK7, SLAMF6, CCL15, SLITRK1, IGFBP4, ADAMTS15, TIGIT, RTN4IP1, SCRG1, SIAE, CEMIP2, SBSN, RBP5, NOP56, CD22, CD63, CLEC3B, ENO3, JAM2, NPTN, ATP2B4, IL15, ELOB, TXNRD1, CD109, SLC39A14, PI16, FABP6, DPEP1, CCER2, OSMR, CNST, CRIP2, GLRX, HMOX2, COMMD9, MARS1, CD48, DAAM1, TGOLN2, CCL24, IL20RA, NIT1, AKT2, PARK7, CTSF, RNASE3, LGALS3BP, PALM2AKAP2, MAP2K6, DIPK2B, CHMP6, PAPPA, APOA2, GRIK2, IL17C, PPP1R12B, GSTA3, LAMP3, COPE, TFPI2, IRAK1, SHMT1, CCL22, MDGA1, BDNF, PDLIM5, GLYR1, CCN2, PDGFRB, GIP, PKLR, ICAM2, DPT, MRC1, CDC26, CASP4, DENND2B, DDX53, BANK1, TDP1, LRP11, EPHX2, ROBO4, EIF5, PAXX, SUSD1, IL1B, CNGB3, ANXA3, LAMB1, ASGR2, DDT, IL2RB, NOS1, OMG, MAPK9, CHL1, LPO, TPK1, NECAP2, CXCL3, BTN1A1, GPC1, VCAM1, AIF1, CD84, COL28A1, CTSV, FKBP4, STAT2, SCPEP1, NEXN, DNAJB1, TIMP2, AGXT, PTPRB, IMPG1, TIMP1, KIRREL2, MUC2, GZMA, MESD, CD93, DKK4, COPB2, CES3, CD28, VEGFC, RAB6A, LDLRAP1, SERPIND1, DECR1, PIGR, F10, MYOM3, CNTN4, CFD, PAM, PRSS53, NCR1, FCAR, STX16, MTDH, IL10RB, CDHR2, TSHB, CHLSN, TOP2B, NPTX1, ANKMY2, NCAM2, STX6, RSPO3, GLIPR1, CXCL11, CEACAM5, VAMP8, CLEC7A, C1QTNF5, VMO1, CALCA, TGFBI, PLSCR3, FAM3C, C2CD2L, FASLG, KIF20B, SPARC, ALCAM, CCL20, PRDX2, REG1A, FIS1, FSHB, USP25, CDH3, HRG, PHACTR2, TNFSF13B, ITGB1BP2, ISM2, SCAMP3, DSG3, TNFRSF10C, PLIN3, SDCCAG8, LETM1, USP47, EDDM3B, CELA3A, NOTCH1, LRIG3, NT5C3A, B2M, SEPTIN9, C4BPB, TYRO3, TNFRSF10A, SORD, SPP1, CD1C, APOC1, MAX, CTRB1, FCRL3, CA1, MDH1, HSDL2, DGKA, RAD23B, HTRA2, SF3B4, IL16, GAST, ARHGEF12, SPART, CDH5, ACP5, S100A14, ENTPD5, OTOA, SOWAHA, ADGRF5, DSG2, IST1, SERPINC1, GSR, SERPINB1, CDCP1, PPM1F, DAB2, CAT, REN, CTRC, PGLYRP1, ADAMTS16, CPVL, RAB11FIP3, FNDC1, GRN, BCL2L11, CPA2, LRRFIP1, ICAM4, TBCB, ESPL1, RBM19, LAIR2, DYNLT1, FEN1, BATF, HSBP1, FGD3, SMPD1, CST5, NCF2, VPS4B, C1orf116, CALB1, FADD, MXRA8, IFNAR1, CLPP, ECHS1, LYSMD3, CILP, FCRL6, AMBP, TTN, CHEK2, PRSS2, OLFM4, FLRT2, ERC2, SFRP1, GZMH, MFAP3, BST2, APOE, EFNB2, MPRIP, IL17RA, FCRL5, LSM1, FBLN2, SERPINI2, BPIFB2, DBH, NME3, CRNN, NFKB2, STC1, PRDX6, GYS1, WFDC1, GZMB, CLSTN2, ATP1B1, SERPINA7, GRAP2, ACRBP, THBS2, MARCO, LGMN, NTF4, PDGFB, OXCT1, CBS, CPQ, PLAUR, TGM2, MAPKAPK2, PTH1R, ICA1, FGFBP1, MYBPC1, SPINK4, LILRA3, DOK1, APOA4, ADGRE1, SGSH, SCGB1A1, TP53BP1, NCK2, MERTK, LRFN2, NHERF1, GAL, NPTXR, SELL, VGF, ITGAM, INPP1, TIPE2, SELENOP, CD86, SNCG, SIGLEC9, MTHFSD, IGF1R, PDCD1LG2, MANEAL, SPARCL1, CGA, MAP4K5, EPHB6, F7, LYPD1, PPP1R14D, C2, PACS2, DDAH1, WWP2, TRAF2, PNMA1, MYH9, PILRA, PFDN6, LEPR, MET, CEP170, MAN2B2, ADAMTSL5, PLIN1, RELT, TCOF1, LAMTOR5, TNFSF9, FRMD4B, ATOX1, CD8A, DNM3, CD55, NPTX2, SWAP70, CACNB3, MDK, TNFRSF1B, IL13, PTPN6, BECN1, TFF3, IL22RA1, BAG3, MYL11, PXDNL, DPP10, SERPINF2, PLXNB2, AGT, SIRT2, GLO1, PBXIP1, CCS, PRTG, CSF2RA, PLA2G1B, OLR1, CCL7, SPINK6, IL1RN, IL10RA, RARRES2, GGCT, BCAM, NTRK2, YARS1, NUDT5, XG, NECTIN1, WIF1, DNAJA4, NOTCH3, PRAP1, ABO, S100A3, GFAP, GFOD2, IL20, NT5C1A, HGS, LIFR, POF1B, COL5A1, PTPRN2, EPHB4, FCN2, HPCAL1, CD226, CARHSP1, JAM3, VEGFD, QPCT, LONP1, BAIAP2, CDH23, IGSF21, TBCA, UPB1, CTSO, C1orf56, VPS53, MN1, ITIH4, ADM, HNRNPUL1, COCH, GBP2, APCS, KIT, CNTN2, TGFA, CRTAM, ACP6, TRIM25, UMOD, CD74, SFRP4, HMCN2, STK11, LYZL2, DLL4, AKAP12, NCS1, TMED4, TACC3, COX5B, LIF, DSCAM, RNASE4, COL18A1, VIM, DTYMK, CSF1, RP2, SSNA1, KLB, CRYM, ELAVL4, ADGRE2, IL1R1, FTCD, PTPRM, CRTAC1, GP2, ASRGL1, METAP2, SERPINF1, NFYA, FXYD5, CA2, LAIR1, ANKRD54, PLA2G2A, TXN, CD300E, YOD1, ITGAV, ITGA2, MYCBP2, APRT, LILRB1, SNX15, STOML2, CMIP, SPRY2, DDA1, NRP2, RIGI, SNRPB2, CD40, LZTFL1, ADGRD1, ACE2, IGFBP7, KLK6, NUP50, LDLR, IFNL2, STAMBP, IFNGR1, LMOD1, SLAMF8, CA6, PDP1, CD300A, DCN, GOPC, CA4, REG3G, PPP2R5A, TREH, RABEP1, SH2D1A, CFC1, SNX9, SULT1A1, WARS1, PDAP1, FGFBP3, GIPC3, KRT19, MAN1A2, MPIG6B, MBL2, CETN3, MYOC, EIF2S2, PPME1, DNLZ, GUCY2C, SLA2, FCRLB, OTUD7B, SKAP1, SCN4B, FLT3, SEZ6L, BCAT1, MLN, ITIH5, TAB2, NAA80, HPGDS, PARP1, GRP, BACC1, ATXN10, CPPED1, PTPRR, SDK2, NBL1, SEL1L, TNFSF12, VWA1, THPO, BCAN, TMSB10, PRSS22, PPP1R12A, AMIGO2, GUK1, CRLF1, SLAMF1, F2R, EDN1, NPL, KIF1C, POLR2F, EPS8L2, TNFRSF4, UBXN1, PAEP, CTSL, CX3CL1, MSRA, TFF2, ITGBL1, ST6GAL1, SCARB1, ANGPTL1, TG, GPR37, LY96, CEND1, CTSE, WDR46, SNAPIN, VSNL1, ACHE, CD209, LILRB2, PDCD1, IL2RA, PAK4, COL24A1, SFTPD, NRP1, PTPRS, DUT, TFPI, TDRKH, SMOC2, FSTL3, ACE, CNP, APOB, CSF2, SIGLEC15, CNTN5, PCBP2, CNDP1, LRRC37A2, RCC1, CDA, DDHD2, GP5, MST1, AMOTL2, PRDX5, NFATC1, KIR2DS4, DLG4, IGSF3, DCXR, ENPP7, EZR, C1RL, FABP2, CTHRC1, CBLN4, NAPRT, FETUB, GPI, CTSD, VSTM2L, CD59, CD72, ERBB4, STX4, CSF3R, ITGB1BP1, SLC39A5, CCAR2, LBR, FOXO1, ASAH1, RPL14, MSLN, GFER, TTR, SHD, LGALS3, AFM, GALNT3, NACC1, ARHGAP1, YWHAQ, RLN1, LMNB1, ASPSCR1, LAMP2, RNF149, HMOX1, PRSS8, CDC42BPB, CRYBB1, IL36R, GPIHBP1, TNFRSF12A, GBP1, SLK, RAB33A, PRUNE2, GPR15LG, KYNU, PMM2, CPA4, SPINK1, PTPRH, KLK10, RTBDN, TNFRSF10B, MAP2K1, PLA2G4A, ABRAXAS2, TALDO1, HMBS, IDUA, ADGRG1, RRAS, TLR3, KLK12, PCSK9, WASF1, ATXN2L, TCL1A, SPINT1, SNAP29, OXT, IL34, GASK1A, ADAMTSL2, LRG1, SPINT2, S100P, PTS, CYB5R2, DAPP1, HAO1, CSRP3, CXCL1, IL7R, RANBP1, ESYT2, FGL1, ZP3, ST13, CSPG4, ERMAP, ENO1, F13B, SLITRK6, SPINK5, SERPINA4, HBQ1, BLOC1S2, BLNK, TGFBR2, PCOLCE, BMP4, ASAH2, IL12B, SIT1, ROBO1, EHD3, EGFR, IFNG, ACAN, DSC2, HSD17B3, PSCA, FABP4, TJP3, NUCB2, TJAP1, RSPO1, GHRL, CD177, CASP7, PLXDC2, ACYP1, NADK, EIF4E, MCAM, UFD1, CDH6, BNIP2, WFDC12, FYB1, FLI1, KLK1, EFNA1, SERPINA6, ANGPT1, ACRV1, EREG, SPESP1, TPD52L2, ADAMTSL4, SMPD3, KLRK1, AMN, ANGPT2, AP3B1, LYPLA2, CXCL6, EIF4G1, AMOT, PPP3R1, ATG4A, MED18, ECI2, CDHR1, TNFRSF8, PRKAR1A, DUOX2, WFDC2, ADAMTS13, C1GALT1C1, SHISA5, SDC1, C1QL2, HEPH, ANXA5, CPOX, UROD, PMVK, MINK1, GNPDA1, PAFAH2, STAT5B, KLF4, SETMAR, L1CAM, KIAA0319, FAM3B, ACY3, SLITRK2, BTN3A2, SELPLG, PLAU, IL11, APOBR, IFNLR1, ACTN2, HS6ST2, FURIN, GFRAL, SIL1, ST3GAL1, PON3, CFHR2, MYBPC2, GSTM4, PPIF, SCG3, CD99L2, MATN3, CLEC11A, EDIL3, YAP1, SCLY, FCER1A, PDE5A, NPM1, CDSN, SRP14, USP28, TBC1D5, FAS, SIGLEC1, FNTA, ZFYVE19, RAB39B, FGF23, ENTR1, PTN, LTA, FABP9, NAGA, MELTF, IL6R, LMNB2, CDH2, TSNAX, PSAPL1, SERPING1, CTSS, SIGLEC5, CFH, PDIA4, ERBIN, HNRNPK, EIF2AK2, SEMA4C, AKT3, LARP1, NHERF2, PLA2G15, FKBPL, IL17D, ROBO2, AARSD1, MYO9B, ERBB2, NDUFB7, SSC5D, HAVCR1, C19orf12, CDC27, MEP1A, BRK1, SUSD2, DTX3, PM20D1, MGLL, FDX1, SLAMF7, CLEC10A, ARB2A, ASPN, CLEC12A, GPHA2, CDKN2D, LEP, FGF19, PLPBP, SNED1, CD200, WFIKKN2, TPPP3, THY1, CSF2RB, PRR4, ADAM15, MOG, DBN1, CD99, MPHOSPH8, CXCL17, IL18BP, CXCL14, OGFR, NAAA, TRIM58, PQBP1, CIRBP, INSL4, KLK8, ISM1, TXLNA, IDO1, GFRA1, TNFRSF1A, FOLR2, PTRHD1, CCL16, MAD1L1, DNAJC9, NHLRC3, CC2D1A, KIR3DL2, TNFRSF11B, MGMT, NUMB, EPHA1, FGF5, CCN1, OPHN1, DKK1, CNTN1, GLOD4, CEACAM16, APOL1, ENTPD6, ERN1, CD200R1, HAVCR2, CD302, CRHR1, CD38, SERPINI1, KIFBP, DBNL, HDDC2, INPP5D, PGLYRP2, CRISP3, EPHA2, SOD2, IL2RG, IL12RB1, PNMA2, CCL5, ELOA, CD46, KEL, CELA2A, UNC5D, CKAP4, SAFB2, MIF, NAGPA, ERP29, IL17A, RILPL2, FOLR1, CD300LF, CGN, CXCL9, NEB, PCARE, PSIP1, CSDE1, IGBP1, IL18, MAVS, CLEC5A, SLMAP, MYL4, DNAJB14, VAT1, ECHDC3, RETN, SPINT3, TIMM10, KLK3, SUOX, TXNDC9, STX5, MEGF11, MINDY1, GNLY, EIF4EBP1, FKBP1B, CHCHD10, S100G, STX8, MECR, KLHL41, DPP4, MUC16, TNFRSF11A, SEMA7A, IL18R1, BCHE, DNAJA2, SH2B3, RNASEH2A, TSLP, NPY, TNFRSF13C, CDON, PLAT, TNFSF13, JUN, FGF7, CLEC4G, THTPA, NFX1, KLRB1, SEMA3G, CR1, NFIC, VIT, TNC, DLGAP5, NRCAM, ANGPTL7, EPB41L5, CCL2, TBC1D23, GH2, GH1, ANGPTL3, DAPK2, LCP1, PRL, OCLN, BSG, PRELP, ENPP2, SHPK, TPMT, LRP1, FGR, IGFBP1, CRH, FOXO3, NID1, ACOT13, PROC, CD101, KLK13, RNF43, ZBTB17, RAB37, PMS1, FRZB, PCDHB15, EPCAM, STX3, TOM1L2, NFE2, PBLD, DCTN6, CA5A, IL10, AKR1C4, TXNDC15, AMY2B, EEF1D, FABP1, SLC27A4, CD244, RGS10, CPXM1, DPP7, ITGAX, EIF2AK3, CHGA, DTD1, IL6ST, PSMG4, C8B, PCBD1, LPP, NFKB1, MTPN, SERPINE1, MMP3, VSTM1, PIK3AP1, CCL28, IMPA1, BGN, DENR, STC2, IL17RB, IFNGR2, P4HB, PCDH9, HEPACAM2, CEACAM6, IFNL1, LATS1, C1QA, MFAP5, CANT1, ANXA11, LILRA6, LSP1, TMPRSS15, LAMP1, PLG, TOMM20, SERPINA3, MFGE8, ING1, PF4, NT5C, PCDH7, OBP2B, RWDD1, PPCDC, GHR, HEG1, CLU, TNFRSF17, CWC15, LPL, CD4, BID, RGMA, TFF1, CRIM1, CD70, HCLS1, L3HYPDH, RTN4R, DMD, GRHPR, TOP1, PODXL, FUT1, HSP90B1, TPM3, CDC37, CD5L, GCNT1, IL1R2, GRPEL1, SERPINH1, PTGES2, CALCOCO1, ITGB6, LHB, DLK1, PRKG1, CLIC5, ADAMTS1, CST6, CCL23, ROR1, IL36G, ART3, NPHS1, BAG6, TNFSF11, POMC, QSOX1, COQ7, HBZ, SMOC1, LEFTY2, TRIM21, AHCY, REG1B, CTSZ, BCL2L1, GFRA2, STIP1, NXPH1, GKN1, KLK11, ARL13B, PROCR, SCGN, KITLG, APEX1, CLC, S100A13, GIMAP7, MMP7, NOMO1, HHEX, NPR1, GUCA2A, BAX, NCAM1, FKBP14, LRIG1, ECM1, AK2, CORO1A, NOS2, B4GALT1, CCL19, SAT2, CD33, CD300LG, SKAP2, BHMT2, AMDHD2, LAP3, EGLN1, CRACR2A, SERPINB8, AFP, IL1RAP, NBN, NEDD9, GAPDH, TNXB, NFKBIE, CD207, RIDA, GRIN2B, SNAP25, GSN, CAPG, HEXIM1, PTPRC, NINJ1, TNN, PTP4A3, PLTP, PAMR1, CEBPB, CD7, PDGFRA, FBP1, FN1, DNMBP, FXN, PXN, GOLGA3, SORT1, MCFD2, CD34, ADAM9, NEO1, SYNGAP1, AKT1S1, CDKN1A, SNCA, SLURP1, APPL2, TPP1, EXOSC10, OSCAR, CNPY2, CD163, PTTG1, ENPP6, MMP9, PDRG1, ZPR1, EGFL7, DCBLD2, MRI1, NAMPT, DSG4, VWF, CLSTN1, FUS, AMBN, CCDC50, CSTB, TOR1AIP1, CNPY4, SIRPB1, FOLR3, RUVBL1, PAG1, WFIKKN1, TPSD1, PVALB, PILRB, PON1, FGFBP2, BCR, TCN1, NELL1, ENTPD2, CRYZL1, LACRT, MTUS1, PLB1, AHNAK2, CLEC1A, USP8, ATP6AP2, PLA2G10, VSIG4, FUCA1, NSFL1C, MFAP4, PSME2, HS1BP3, VSIG10, HDGFL2, COMMD1, IL6, COL6A3, DPP6, TEX101, PSMG3, LTBP2, PDGFC, KRT5, PCDH17, NT5E, TP53, CD82, NDUFS6, SERPINA9, DNPEP, MATN2, FKBP5, TNFRSF13B, COL2A1, PPP1R2, BTN2A1, SMAD5, IL3RA, CD27, NFASC, VWC2L, CCL25, ASGR1, DNAJB6, OPLAH, PTPRZ1, TNFSF14, IGSF9, SMNDC1, MYDGF, EFCAB14, BNIP3L, CORO6, CFB, TBCC, AGR3, GIT1, CDNF, DCTD, RGCC, ADGRB3, ACVRL1, EPPK1, SCGB3A1, CAPS, CAMSAP1, SIGLEC7, CCL27, NAGK, GIPC2, ITPR1, CD6, PAIP2B, SLC16A1, KLK14, VTA1, HMGCL, LGALS4, COL9A1, ORM1, IFI30, PER3, BTD, SH3GLB2, SERPINA12, CHRDL1, VAMP5, PTGR1, HYAL1, C3, OSM, M6PR, IMMT, NOTCH2, CASP1, EDAR, SULT2A1, MZB1, F3, SAXO6, CLEC4D, INPP5J, SHBG, FST, PEBP1, NUDC, CTSB, CHGB, ITPA, HGFAC, DNM1, CXADR, SUSD5, NRGN, PLEKHO1, EFHD1, AXL, DOK2, DNAJB2, NECTIN4, IL19, APLP1, GDNF, CFHR4, SELE, UBE2L6, PIK3IP1, CD276, GNAS, PECAM1, TSPAN8, ACAA1, IRAK4, SSC4D, CIAPIN1, MILR1, PTX3, IPCEF1, GGH, KIR2DL2, AKR7L, MAG, SUMF1, PCDH1, RNASE10, ITGA6, DXO, KLKB1, BIN2, TGFB1, TIMD4, CDH17, LECT2, TNFAIP8, RNF5, SIRT5, PTPRK, EPO, GIGYF2, PAGR1, TAX1BP1, GOT1, KLK4, TNFRSF6B, VTI1A, LY6D, TARM1, SLC51B, TNFRSF21, NTF3, CASP2, NID2, C9orf40, IMPACT, MAEA, AHSP, ITGB1, MIA, CPXM2, EVI5, WASF3, PDE4D, FHIT, BRD3, TBL1X, THBS4, RBKS, IGDCC4, BAG4, VNN1, KDR, CBLIF, ITGB2, HS6ST1, CAPN3, ITGAL, VCAN, CD164, SEMA3F, CHIT1, NLGN1, AIFM1, SIGLEC8, TREML2, TGFBR3, CD2AP, KIAA2013, FOXJ3, GSTT2B, WASHC3, MMP13, PRND, PDCD5, LCN2, CEACAM1, PRKAR2A, BPIFB1, INHBB, TNFAIP2, TNF, PGA4, DRAXIN, PPY, PGLYRP4, FGA, PDGFA, DUSP3, KYAT1, GTPBP2, SCG2, PRKD2, KIR3DL1, S100A4, NMT1, RRM2B, GAS6, SIGLEC10, LILRB5, ANPEP, C1R, PHLDB1, REG4, SPON1, CALB2, RHOC, MEPE, CCL26, PCDH12, COL15A1, KLK15, EHBP1, ITGB7, ILKAP, ATP6V1G1, SERPINB9, CST1, BRAP, DLL1, MEGF10, SCT, LYVE1, GMFG, CIT, IL5RA, PRG2, SERPINA11, CD36, NELL2, CD80, DAG1, GSAP, AREG, PKD1, PTEN, SORCS2, DPY30, IL22, CA9, GM2A, PRSS27, ATP6V1F, ARSA, HBEGF, NAA10, TXNDC5, PRG3, GGT5, TIMP3, MAMDC2, CXCL5, ZBTB16, ECE1, PTPRF, CFHR5, CD160, ADH1B, ARF6, MVK, NFU1, COL1A1, FUOM, AHSG, PLXNB3, CD40LG, XCL1, UBAC1, LACTB2, GADD45GIP1, DTNB, HSD11B1, LRTM2, ADGRG2, MMP1, PDIA3, PPP1CC, ALPP, ITGA5, LCN15, PSMD5, PRTN3, GPNMB, MTSS2, MICALL2, HSPA1A, CCL21, IL15RA, MNDA, PODXL2, AGRN, ATG16L1, IL33R, TPSAB1, PLXNA4, F11, LYPD3, SUGT1, RBM17, BST1, PKD2, CABP2, NPPB, HPSE, THOP1, TNFSF8, RNASET2, GSTA1, IDS, CLEC6A, IL18RAP, AGR2, MCEMP1, HNMT, NPC2, FAM3D, NDUFA5, ACADSB, LGALS8, SEMA4D, DTX2, SPAG1, PSG1, ENG, CREG1, FABP3, TNFRSF9, PSMD9, SERPINB6, CD5, CPB1, HSPG2, ATRAID, ARHGEF10, SMPDL3A, CCL17, PTH, PHYKPL, EDF1, HRAS, EGF, TSPYL1, NGFR, LILRA2, SUMF2, LCAT, SERPINE2, CD83, TWF2, RBP2, SRPX, STK24, C7, GLRX5, SMAD2, SAA4, MOCS2, NMI, RALY, TYMP, HAGH, ANGPTL2, ENPP5, NEK7, AAMDC, COX6B1, PYY, CRHBP, PRCP, GPD1, LY75, APOH, ERBB3, ANXA4, GGACT, CGREF1, EFEMP1, GALNT10, ACOX1, RET, RARRES1, GLA, C1QTNF1, CRADD, SCGB3A2, UBE2Z, PPBP, MSR1, ARSB, CRELD2, KLRD1, GPC5, EIF5A, AKR1B1, ELN, CLEC4C, DBI, CSF3, ADAMTS4, TMEM106A, PFKFB2, COL4A1, GET3, APOA1, YTHDF3, PGF, AMPD3, RGMB, MB, DIABLO, PCYT2, RABGAP1L, IVD, CPA1, FGF16, TYRP1, KCTD5, CRELD1, PEPD, FSTL1, CFP, OGN, ALPI, SFTPA2, DKK3, HSD17B14, APBB1IP, FGF21, IGSF8, APOM, SOD3, KIF22, DCTPP1, SMPDL3B, CCL11, OMD, EGFLAM, PROK1, ANXA1, DKKL1, CCL18, CCL3, TNFRSF14, ERP44, CEACAM8, ANGPTL4, PLA2G7, FGFR2, INSL3, CLEC1B, OTUD6B, NOS3, ZHX2, SNX5, CA12, VTCN1, ENPEP, MME, RNASE6, ARL2BP, CDH1, HS3ST3B1, ARFIP1, DPEP2, DUSP29, FAM171A2, STX7, MAMDC4, FUT8, DNER, TLR1, TCN2, HDGF, PON2, CD58, THRAP3, ATP5IF1, GCC1, PRKRA, BCL2L15, ODAM, F12, STAB2, LTBR, HYOU1, DCTN1, RAB10, VWC2, CAMKK1, DDR1, DDI2, PPL, TRIM24, HSPB1, VSIG2, NTRK3, GIMAP8, SYTL4, AOC1, OPTC, LAT2, PTPN1, INPPL1, ENDOU, GLB1, FAP, DNPH1, AOC3, WNT9A, GP6, RLN2, ICAM5, BTC, ALDH1A1, C6orf58, TEK, S100A16, XPNPEP2, NEFL, TMPRSS11D, FGFR4, GALNT7, CPAP, APOD, FLT4, FCRL1, SIRPA, CA11, SEZ6L2, SPON2, GFRA3, CD274, SCARF2, AIF1L, SEZ6, GPA33, CTRL, ARHGEF5, DYNC1H1, METAP1D, TNR, AP1G2, PTGDS, LRCH4, AHNAK, ADAM23, LRRC25, TNFRSF19, EXTL1, GDF15, CHAD, CCL4, SLC13A1, DNAJC6, CRKL, LTBP3, ITGB5, CLIP2, JPT2, KAZALD1, CNTN3, CD300C, GP1BB, CD14, TPBGL, CXCL8, NFATC3, ATF2, ICAM3, KLRF1, F9, TCTN3, FOLH1, RAB44, SH3BGRL2, SCRIB, CTSC, PALM, PIBF1, CLGN, CPB2, POSTN, FLT3LG, CHI3L1, SERPINB5, ANG, YES1, PPP1R9B, C1QTNF9, CACYBP, SCRN1, C1S, CCN3, NECTIN2, FAM13A, CLPS, FCGR3B, PDCD6, CHMP1A, STXBP1, PNLIPRP2, CD69, ATXN2, HMMR, ENO2, PSAP, GMPR2, SPOCK1, CLEC4A, KAZN, EBAG9, CLMP, ATRN, ESM1, ADAM8, MMP8, PNLIPRP1, CELSR2, KHK, SDHB, ITIH1, DHPS, CSNK1D, MTSS1, MMP12, ENAH, MANF, NPPC, PSTPIP2, TMED8, CRISP2, CCDC80, LXN, LRPAP1, DCTN2, MMP10, DMP1, VASP, CA3, TACSTD2, SPRR3, COMP, VSIR, PIKFYVE, AK1, LAT, CASP3, LILRA5, CALCB, CEP164, HSPB6, CXCL10, MASP1, IL32, CTSH, ADD1, TSPAN15, BMP6, EPHA4, GNPDA2, SLC4A1, HIP1R, BPIFA2, LIPF, FABP5, TSPAN1, TMPRSS5, RASSF2, HK2, HGF, PVR, GDF2, CYTL1, FCGR2A, TREM2, COMT, GC, ESAM, CXCL13, CCL8, CRYBB2, BGLAP, FLT1, PPIB, CA13, MEGF9, NUDT15, MSTN, GPR158, IGFBP2, ADAMTS8, VASN, PINLYP, LGALS9, GP1BA, VAV3, FCAMR, NUB1, BMPER, BLVRB, CD79B, CHAC2, SOD1, RNASE1, CNTNAP2, IGFBP3, FCER2, KIR2DL3, SOST, PSME1, AGER, SSB, TBC1D17, ANK2, MUC13, PPT1, PROS1, EDA2R, AZU1, ADAM12, ACTA2, GATD3, FCGR2B, IL4R, SPTLC1, CLUL1, SCARF1, NAP1L4, USO1, IL7, CMC1, CD248, SEPTIN8, ITIH3, PDZD2, MPO, A1BG, ITGA11, RIPK4, C5, STK4, PNLIP, FCN1, TF, MORC3, SERPINA5, COLEC12, LYN, CRIPTO, KRT18, ULBP2, CRYGD, DFFA, PRDX1, NMNAT1, CLEC4M, PMCH, CHRDL2, NCAN, CST7, CASP8, LTB, SELP, SLIT2, GMPR, FCRL2, PENK, XIAP, ASS1, PEAR1, MITD1, NEDD4L, SYAP1, GTF2IRD1, MANSC1, PTK7, GHRHR, RAB27B, FAM171B, PRTFDC1, ITM2A, TIE1, CETN2, PADI4, LY9, CLEC14A, FAM20A, TMEM132A, NDRG1, TAFA5, NUDT16, TINAGL1, RBP7, CES2, ICOSLG, VNN2, CEACAM21, IQGAP2, SART1, VPS37A, PRRT3, ARHGAP45, INHBC, OGA, BOC, C2orf69, TIA1, ABL1, CTBS, ACP1, IL13RA1, IGFBP6, UXS1, S100A12, GCHFR, PDZK1, CALCOCO2, TNIP1, RBFOX3, NGRN, CAMLG, CR2, PADI2, ADA, MEP1B, THBD, CST3, CEACAM19, IGF2R, BLMH, ANXA10, LGALS1, ADA2, CCL14, B4GAT1, CPE, RRM2, LILRB4, ELAC1, ACY1, ANXA2, CKB, PCSK7, F11R, ATXN3, GCG, FOSB, IKBKG, ADAM22, REG3A, APOF, RECK, ABCA2, ADH4, HIP1, DRG2, SNAP23, GPRC5C, SCARB2, S100A11, TRAF3, LPA, F2, IGLON5, MSMB, HSPA2, PGD, EPHA10, BCL2, CFI, GCLM, NIT2, GALNT5, SEPTIN3, JCHAIN, BRD2, PYDC1, BLOC1S3, BRDT, SDC4, SH3BP1, SEMA6C, DGCR6, VSIG10L, MPI, AMY2A, RILP, PLXDC1, SYT1, SAMD9L, TP53I3, LAMA4, PRKAB1, LRRN1, PDLIM7, PHLDB2, LBP, ARHGEF1, TREML1, EIF4B, NXPH3, IFIT3, HJV, ICAM1, LAG3, B3GNT7, DDC, CXCL12, TRIAP1, TIMP4, AHSA1, C9, LUZP2, PRC1, ADIPOQ, CA14, RNF41, SRC, SHC1, SCARA5, FMNL1, TNFSF10, LAYN, SEC31A, TFRC, COL3A1, AGRP, ZBP1, TARBP2, IL31RA, CES1, LHPP, CDHR5, VEGFB, SMTN
Column: mmc1.xlsx-S2_Results_DE_Steatosis-Outcome; mmc1.xlsx-S8_Results_DE_Fibrosis-Outcome; mmc1.xlsx-S11_Results_DE_lean_Steat-Outcome; mmc1.xlsx-S12_Results_DE_obese_steat-Outcome

Genes (33): UPB1, IGFBP2, GHR, MLN, BPIFB2, FCAMR, SHBG, GSTA1, CKB, MAMDC4, ADAMTSL2, PTGR1, PTP4A3, CDHR2, CES1, GCG, LDLR, GSTA3, KRT18, FUOM, FGF21, PTH, LEP, BPIFA2, FABP4, FTCD, IGSF9, GPD1, RBP5, AFM, OXT, IGFBP1, RIDA
Column: mmc1.xlsx-S2_Results_DE_Steatosis-label

Genes (7): SHBG, IL17RB, CKB, BPIFA2, IGFBP2, MXRA8, CA14
Column: mmc1.xlsx-S5_cells_downreg_steatosis-Gene

Genes (6): IGFBP1, IGFBP2, IL17RB, CA14, BPIFA2, SHBG
Column: mmc1.xlsx-S6_tissues_downreg_steatosis-Gene

Genes (17): ADAMTSL2, ADAM12, CLSTN2, THBS2, ALDH1A1, CD80, RIDA, ADGRG1, ITGBL1, COL5A1, C19orf12, C1orf56, IGFBP7, IGSF9, ACY1, KRT18, ENPP2
Column: mmc1.xlsx-S8_Results_DE_Fibrosis-label

Genes (7): C19orf12, CD80, COL5A1, ADAMTSL2, CLSTN2, THBS2, ACY1
Column: mmc1.xlsx-S10_tissues_upreg_fibrosis-Gene

Genes (8): IGSF9, GSTA1, UPB1, RIDA, GHR, FTCD, IGFBP2, CKB
Column: mmc1.xlsx-S11_Results_DE_lean_Steat-label

Genes (12): RBP5, ADAMTSL2, ISM1, CES1, GHR, AFM, PRAP1, OXT, BPIFB2, NHLRC3, FGF21, IGSF9
Column: mmc1.xlsx-S12_Results_DE_obese_steat-label

Genes (242): IL18R1, CD5, CXCL8, IKBKG, PGF, MERTK, CCL15, MARCO, CST5, S100A12, IL2RA, TNFRSF9, CTSD, THBD, CCL2, MMP12, ACP5, FABP2, F11R, CCL24, GDNF, CDH5, DECR1, TNFRSF11B, NOTCH3, CXCL10, PGLYRP1, BOC, CSF1, MEPE, CXCL9, PON3, TNFRSF13B, CA5A, GH1, CXCL5, FCGR2B, ADAMTS13, FABP6, SERPINA12, MMP10, CCL13, SFTPD, PCSK9, ANGPT1, MMP1, REN, CCL19, ALCAM, TNFRSF10A, GRN, VWF, IL10, PI3, FGF19, CD40, PIGR, SELE, VSIG2, FGF21, F2R, IL18, LIFR, SERPINE1, SLAMF7, OSCAR, IL33R, TREML2, IL10RB, AGRP, CCL17, SOD2, TNFRSF1A, PDGFA, DNER, ADA, CTRC, CD274, EGFR, CDCP1, CD6, PLAU, CD93, FST, TFF3, TGFA, VEGFD, TFRC, DKK1, EPCAM, CXCL1, IL36R, IL1R2, CASP8, TNFRSF10B, LGALS3, NTF3, LDLR, IL18BP, IGFBP1, CCL4, CNTN1, PDCD1LG2, THBS2, AMBP, IFNG, SULT1A1, LGALS4, PLAT, BLMH, XCL1, CEACAM8, CX3CL1, CSTB, TGFB1, KITLG, ICAM2, CASP3, IL4R, GP6, TNFRSF1B, IL1R1, PDGFB, PRTN3, IL7, PTX3, GLO1, F3, RETN, CXCL16, CD84, CD4, PRSS8, CBLIF, EPHB4, RARRES2, TFPI, OSM, SPP1, SELPLG, CCL8, HSPG2, SCGB3A2, IL1RN, DCN, CCL3, TNFSF12, CD8A, MPO, SELP, AXL, TGM2, LTBR, HAO1, IL17A, STAMBP, TNF, GDF15, FAS, PRSS27, IGFBP7, TNFRSF11A, SIRT2, FGF5, HAVCR1, IL15RA, OLR1, GDF2, SORT1, PECAM1, TNFSF10, ADM, HMOX1, IL16, CHI3L1, IL17RA, HGF, ANPEP, CHIT1, CTSZ, TNFSF14, IL17D, FLT3LG, CD40LG, IGFBP2, CD163, AGER, HBEGF, CTSL, CCL7, AZU1, TNFRSF14, HSPB1, LEP, CD244, CXCL6, CCL28, STK4, TEK, COL1A1, AXIN1, MMP3, LPL, MB, CCL25, TNFSF13B, CCL23, PLAUR, LTA, PRELP, CCL16, MMP9, IL6, PARP1, FGF23, PAPPA, SRC, CCL11, BMP6, CPB1, SPON2, CXCL11, THPO, CPA1, IL6R, DLK1, LGALS9, CCL20, IL10RA, TIMP4, MMP7, IDUA, ACE2, VEGFA, EIF4EBP1, KLK6, ITGB2, IL12B, FABP4, SIRPA, TNFRSF10C, TNFSF11
Column: mmc1.xlsx-S14_DE_Results_subset_2000-HIV-Unnamed_0; mmc1.xlsx-S15_DE_Results_300-OB-Unnamed_0

Paper: PMC11513669
